Paper: PMC12661044 (part 7 of 12)
Gene lists read by software from the paper's tables and supplementary files (Rummagene). Names were converted to human gene symbols, whatever the organism studied; row order is not kept.

Column: 41598_2025_23435_MOESM9_ESM.xlsx-GDSC_TCGA_DNA_REPi_EM_Tem-Gene_Symbol
Genes (799): RBM38 MOCOS GPX2 FAM114A1 CSK HYI CDC42BPB BATF3 SPR AGRN NLGN4X POPDC3 GPX8 TLCD1 GLCCI1 ANXA3 UGT3A2 YAP1 TNFAIP8 PRKAG2 STEAP2 FNBP1 BAG3 CDH1 APOBEC3G BLVRB PRXL2A SCG2 PTK2 FSTL1 AKNA CYSLTR1 OSBPL1A TIMP3 LEF1 IER3 DOCK10 TACSTD2 NFIB IL13RA1 ARHGAP29 BCL11B AJUBA AIM2 TRIP6 ALOX5AP GPR18 TM4SF1 AGR2 ZNF462 GIPC1 N4BP2L1 AHNAK XYLT1 AIF1 CYTL1 FZD6 CLDN7 TMEM47 EGR1 IGFBP6 HSPA1A EMP1 PLEKHO1 LOX GOLM1 CD53 ARHGAP15 GPR65 YES1 CTSL CELF2 KCNK1 TIPE2 PLEK2 HTATIP2 PTPRK PTGR1 TMC4 RND3 PRRG1 AP1M2 TNC MAP4K1 APP CD3D SEMA3A CNTRL HOOK1 LAPTM5 NECTIN2 CARD8 VASN INHBB CDKN2A RAB39B MGLL RHOC SPP1 FN1 PPP1R26 TNNT1 CALD1 CYFIP2 BLK SNX9 ZNF22 TUBB3 RAC2 TOM1L1 SGCE EPHA2 MND1 SEPTIN6 IFI16 TESC PPARG CORO7 IRF4 RTL8A LAMC2 CTSZ LAMB1 PLLP SDC2 AREG ITPR1 LAPTM4B EFEMP1 DKK1 ADIRF PRKD1 MLPH C1S TLE1 CFL2 NECTIN3 TRIM22 LY86 NELL2 MLF1 PLBD1 SH2D3C MARCKS ADGRL2 RHOH BLNK VEGFC SERINC2 RHOBTB3 CTNNA1 RABGAP1L IFI6 MITF GNG7 KLF4 GATA6 GPRC5C SULF2 PYGL BAIAP2L1 SPOCK1 KRT8 SFN HEBP1 LRP11 KLHL6 CST7 CTSV DEF6 COL4A5 TMSB15A EXT1 LCP1 CLDN1 PHLDA1 DSTN SMARCA1 C3 LAMB2 IFIT1 CKB CD74 WLS CTBP2 ATP8B4 TGIF1 KRTCAP3 KLK1 SGK1 TGFBI TPST1 RILPL2 RRAS TJP1 HSPB8 HS3ST4 GAS6 CSF2RB GCSAM P2RY10 NUPR1 ARHGEF10 PON2 BTK ITGA6 EMB SPRY2 SIX4 ADAMTS1 IL18 LGALS3BP QPCT CTSS SSBP2 ME1 TSPAN6 THAP10 APOBEC3B GNA11 DUSP4 EBF1 DNTT NR2F2 GPR183 MEX3A RAI14 PVRIG SDC4 NRIP1 LMO2 ITGA2 DHRS3 MYO6 FOXQ1 C19orf33 CCN1 PTPRF BDNF NIBAN2 ELF3 UPP1 APBB1IP LPXN LIMA1 IL2RB CD38 TNFSF13B MET MDK CD52 TNFAIP3 CD79A TSC22D1 SRXN1 GSTA4 PDE7A JCHAIN ALDH5A1 PXDC1 P3H4 ID1 P4HA2 RAB34 PDLIM1 LGMN PIM2 SLC16A4 FAM20C TPBG PAG1 GRAMD2B PROSER2 TCEAL9 TPM1 STK26 PTN ITGB1 UGCG AKR1C1 CKAP4 RBM11 DDX3Y S100P MYLK PRKCZ CASP1 LAIR1 SPATS2L BIN2 GPC2 NCKAP1 GPRC5A MEF2C CDS1 SIT1 THBS1 PLAU CAPN2 MYBL1 HES4 MYOF CD70 KRT7 TUBB2A SLA RHOD HOXD13 VPREB1 TNFRSF12A PLK2 TSPAN1 TWF1 SOWAHC BST2 STARD10 ST6GALNAC2 STEAP1 ARHGAP45 NMU NRROS NCF2 MATN2 NPDC1 SOX9 CCN2 ITPRIPL2 FTH1 ABCC3 KDELR3 PTPN7 STAP2 HLA-DQA1 PXDN ANXA4 BMP4 TMEM98 HLA-DPB1 NCKAP1L EPS8 NLRC5 LYN CTSB LSR ADA RBM47 ANXA2 PDGFC SHTN1 JUP STAP1 FGFBP1 SLC38A5 TENM2 SERPINB5 SAMSN1 SEMA3C RGS13 SPARC ALDH1A1 ENC1 ATF5 PLAT MYO1C ADAM9 CBFA2T3 CTHRC1 FUCA2 TNFRSF11B AASS TMBIM1 TMEM45A CCDC80 CXCL8 FKBP10 IFITM3 NCF4 WWC2 SERPINH1 ERRFI1 CYTIP FERMT3 CLDN4 RNF128 PTPN22 ASAP2 GMFG SERPINE2 IGFBP3 HMGN5 BAMBI RASAL3 PLEK EAF2 PMEPA1 IGFBP2 IRAG2 CNN3 LGALS3 ITGA4 FRMD6 TCF4 RGS1 LAMC1 TSPAN33 CAV1 GLB1L2 EMP2 ADGRA3 FBXO32 TCEAL1 DSG2 S100A13 GALNT3 PPM1H MLLT11 B3GALNT1 CMTM4 ACTN1 VAMP8 ANXA5 MGMT SHROOM3 IGFLR1 TMEM131L SNX7 PALLD ID2 NR0B1 GIMAP2 RAB25 AKAP12 WWC1 LIMCH1 INHBE WWTR1 EVI2B SDC1 TFPI ZNF711 IGLL1 KRT81 CYFIP1 LCP2 MYO1G ITGAL AHNAK2 ESRP2 HTRA1 FBXO43 TFAP2B IFI27 ITGB2 SERPINB1 SLAIN1 HVCN1 ARHGEF5 CTDSPL TRAF3IP3 TCIM TNF LTB CAP2 TACC2 DHX32 PSMB9 MT2A MICALL2 NRN1 CRYAB LUM TCL1A DLC1 WIPI1 LAMA3 SASH3 HCLS1 MYO1F RASGRP2 GSN POGLUT3 SUSD3 ASPH IKZF1 CPE SPINT2 NPY MANBAL PLCL2 MTCL1 FOS S100A11 AMER2 CST6 CNKSR3 HLA-DRA GDF15 LCN2 NUDT11 PIK3AP1 DOCK11 MGST2 LMNA DOCK2 AEBP1 TMEM51 AHR BCL2A1 NNMT SH2D4A TNFRSF21 TBC1D2 TANC1 MBOAT2 TCEAL4 PCDH9 RAG1 CORO1A SACK1H GTF2IRD1 RNASE2 VIM CD276 P2RX5 COL18A1 PIR RUBCNL TSPAN13 CD69 S100A10 CCL3 SNAI2 ARHGAP4 EPCAM ARID3A PLEKHA1 MCOLN2 DAPP1 RASSF2 SRPX S100A2 RIN2 BCAR3 STAT5A SATB1 PLPP2 MGST1 FLNC PTPRC LRRC8C SLC43A3 PAM COL8A1 FES CXCL1 HES1 POU3F2 MOB3A SRGN ARHGDIB DENND2D HSPA1B S100A6 ITM2A FAT1 CHST11 HLA-DQB1 CRIM1 HLA-DMA SERTAD4 TRIM2 HDGFL3 SH3PXD2B PPIC IRF8 AMIGO2 KRT80 BAHCC1 RGS20 GAS2L3 PLCG2 TAF4B MIMS2 NT5E TUSC3 PIMREG MS4A1 CCR7 ADM C1R SYTL2 FHL2 AXL PHLDA2 DSP SQOR ANXA6 PHLDB2 PROCR NTN4 TBC1D10C CCDC28B PRKCB CDH2 ACSL5 CYBA CAMSAP2 PLOD2 DOCK8 SCARB2 TCEAL3 SLC43A1 HSPA2 CAMK2N1 LTBR FOXC1 ST14 TSPAN4 LARP6 RAB17 GNAI1 GTSF1 COL4A2 SPN EFNA5 ANXA1 ELF1 S100A4 CD44 ARHGAP30 EDN1 ICA1 ITGB5 TEAD4 RPS4Y1 LDOC1 COL3A1 LOXL1 FLI1 VAV1 CD86 CLECL1 SYK CCND2 PAWR EVI2A ANKRD1 PLS3 MAP1B TASL ACAP1 PDP1 SERPINB6 MFNG GRP PNPLA3 RTL8C GALNT11 IFITM2 KLF5 S100A14 DUSP23 FMNL2 TIMP2 CD300A MNDA FJX1 SLFN11 COXFA4L3 RAB11FIP5 PREX1 SH3D19 CDCP1 TM6SF1 POU2AF1 CTSG UACA RUNX3 CXCR4 CDH3 PDGFA TSPAN8 NQO1 KRT15 JUN ADORA2B FLT3 IGF2BP2 MYO1B BACE2 SLC17A9 ARMCX2 FNDC3B RAB31 RCSD1 IL21R IFI30 CD79B MID1 BEND5 PTGFRN NINJ2 CTTN DCBLD2 SERPINE1 ESRP1 BLM HLA-DPA1 COL4A1 PXK DAB2 PTPRM AFAP1 CD59 TIMP1 RBFOX2 RHPN2 MECOM RFTN1 BCL9L EFNA1 FAM117A C16orf54 ARL4C ATP8B1 BEX4 CRIP2 TNFRSF17 PIK3CG LYZ CCND1 ICAM2 PRSS23 JAKMIP2 SLPI PNMA8A MFAP4 PLPP3 MEST LY75 ATP1B1 CEP15 ALDH1A3 PTPN6 E2F2 TUBB6 CD55 TGFB1I1 PARVA FERMT2 ST6GAL1 RASEF FAM241B MAGED1 SELENOW TPD52L1 IFTAP PAPSS2 NREP IQGAP2 PERP SVIL BATF F3 AKR1C2 ENAH ZNF671 LAT2 COL1A2 CD48 RGS16 PINK1 TESPA1 CLIP4 SRPX2 NUP210 CHI3L2 DTX4 DDR1 DUSP2 EPSTI1 ATP9A MYB KRT19 BLVRA PPP3CC KRT18 AVPI1 NAV2 CD151 OAT WIPF1 BEX3 RNASEH2B CLIC3 ST8SIA4 FARP1 MAP7 ASPHD1

Column: 41598_2025_23435_MOESM9_ESM.xlsx-GDSC_TCGA_DNA_REPi_EC_Cis-Gene_Symbol; 41598_2025_23435_MOESM9_ESM.xlsx-GDSC_TCGA_DNA_REPi_EC_Dox-Gene_Symbol; 41598_2025_23435_MOESM9_ESM.xlsx-GDSC_TCGA_DNA_REPi_EC_5-FU-Gene_Symbol; 41598_2025_23435_MOESM9_ESM.xlsx-GDSC_TCGA_DNA_REPi_EC_Gem-Gene_Symbol; 41598_2025_23435_MOESM9_ESM.xlsx-GDSC_TCGA_DNA_REPi_EC_Tem-Gene_Symbol; and 6 more
Genes (771): S100A2 GPRC5A ADIRF AKAP12 NPDC1 CENPV RAB25 CST3 CDH2 AGR2 ATP9A AHR CSK ACTN1 ATF5 CST6 FKBP10 CD151 PMP22 GAS6 SAMSN1 SH3D19 IFI6 HACD1 C1S ATP8B1 CTSL TCF4 BLK PHLDB2 RHOC CD52 CCND2 SPOCK1 SIX4 CTSB HEBP1 TNFSF13B TPBG KRT80 TIMP2 WLS CXCL8 CLDN4 PAM ME1 KRT7 YES1 HYI ITGB1 AP1M2 MYO1C DUSP4 PYGL BAIAP2L1 ANXA2 FOSL1 PRXL2A CAV1 BCAR3 LAPTM4B SMAGP EPCAM GAS1 RGS16 RHPN2 MND1 SPATS2L PRKAG2 DHX32 KRT8 PXDN LCP1 TPST1 SERPINE2 KLF4 PXDC1 INHBE LIMA1 EDN1 TGFB1I1 LAT2 SNX9 IER5L CHI3L2 ERRFI1 BLVRA SIT1 GIPC1 GNAI1 TMEM45A S100A13 IGFLR1 GYPC GATA6 PHLDA2 GPX2 SOX9 NRN1 VAMP8 PLEK2 EFNA5 OSBPL1A CLECL1 SPN PRKCB FBXO43 HOXD13 FOXC1 DUSP2 NIBAN2 ANXA4 EGR1 CD69 MET IGF2BP2 SPARC MEX3A ITGA4 SOWAHC TM4SF1 CLIP4 NCKAP1 MYLK RASEF NCF2 BLVRB PERP FOXD1 PTPRC NAV2 TNF IFI16 ICA1 CXCR4 CDH1 FARP1 DNAJC22 BLM CNTRL TMEM51 ST8SIA4 QPCT LAMC2 CORO1A BMP4 EVI2A HCST C1R TNFRSF12A NT5E CTSG FBXO32 PDLIM1 CTNNA1 KRT15 S100A10 SFN BAMBI PSMB9 AIM2 WWC2 RUNX3 IFI30 SATB1 STAP1 TESPA1 CCL3 SERPINB1 VIM C16orf54 ADAMTS1 FSTL1 AMER2 MECOM CNN3 TRIP6 NELL2 CLEC2D AXL EFNA1 SACK1H AHNAK2 AREG CLDN7 TESC EMP1 ADORA2B CEP15 COL3A1 ST6GAL1 EMP2 POU3F2 FLNC COL18A1 CDH3 PLPP2 MAP7 TNC ADGRA3 PPIC AMIGO2 ACAP1 PLEK ITGA2 KLK1 TNNT1 P2RX5 IFTAP SGK1 RHOD LY75 CD3D GPR183 KCNK1 ICAM2 PTPRF PIK3CG NLRC3 PLEKHA1 RHOBTB3 CD53 PPARG MCOLN2 CCDC28B IFIT1 LRP11 MDK PLAT MATN2 SDC4 MIMS2 PTPN6 XYLT1 CD59 BACE2 CAV2 GDF15 BAHCC1 CCN2 MEF2C SYK APP B3GALNT1 GRAMD2B SERPINH1 SLFN11 FMNL2 THAP10 GNG12 ZNF671 F3 ESRP1 ITGA6 P4HA2 FLI1 CAP2 RAB34 CBFA2T3 CDCP1 DTX4 LRRC8C EAF2 ACSL5 MOB3A PCBD1 S100A14 VASN IRF8 NFIB MYO1B CD86 DHRS3 GLCCI1 TUBB2B DEF6 HTRA1 PCDH9 ANKRD1 BEND5 TNFAIP8 STEAP2 DSG2 TIFA CXCL1 TENM2 DOCK2 PROCR PIK3AP1 TANC1 RGS1 FZD6 CDKN2A GNG11 NCKAP1L IKZF1 SLC43A3 RIN2 ATP1B1 RAB17 FAM241B MYBL1 SHROOM3 SRXN1 EPHA2 DENND2D ENAH LCN2 PDGFC MGLL SNX7 WWC1 CTSV TOM1L1 ANXA3 GAS2L3 AKNA HOOK1 TRNP1 BATF RABGAP1L CD300A HLA-DRA TRIM22 PAWR PREX1 AIF1 CYTL1 PLAU TCIM CYBA TNFRSF11B HS3ST4 SERPINB6 RAI14 WIPI1 DNTT MOCOS TIPE2 PRAC1 LTB GOLM1 PTPRCAP DAPP1 UGCG C3 IGFBP3 FERMT2 KRTCAP3 SERINC2 LOX ASAP2 RASSF2 SLA HLA-DMA MLPH ST14 RILPL2 PVRIG RAB31 TPM1 ABCC3 LTBR SVIL CTTN LOXL1 TM6SF1 DDR1 OAT CHST11 CEBPD SLC16A4 SRGN CELF2 CCL5 CTBP2 TRAF3IP3 SCARB2 NRROS FES IGFBP6 ALDH1A1 ALDH1A3 NR2F2 FOS GPC2 RAB13 DKK1 ADM CYFIP2 DUSP23 WIPF1 TUBB6 ESRP2 CKB FAM117A JUN ALOX5AP EVI2B GNA11 KRT18 TBC1D10C LGALS3 CD276 SEMA3A C19orf33 POU2AF1 CFL2 TUSC1 COXFA4L3 PNMA8A ADA HPDL ARHGEF5 RGS13 LARP6 ARHGDIB MAL2 LY86 HSPA2 CORO7 KRT81 SERPINB5 PLBD1 NNMT TNFRSF17 GPX7 VAV1 PAG1 JUP FAT1 TNFAIP3 PTGR1 FTH1 ITPR1 S100A16 BCL11B CD48 MAP1B BCL9L CCDC80 SSBP2 SHTN1 EMB ITGB2 GSTA4 UGT3A2 RBM38 ASPHD1 GMFG ZNF22 TWF1 BLNK CAPN2 GIMAP2 LEF1 IQGAP2 SPRY2 KLF5 FJX1 GPRC5C STEAP1 AEBP1 TACC2 NUP210 LYL1 ARMH1 NECTIN3 FRMD6 HSPA1A AKR1C1 LUM CD38 SDC1 TFAP2B PTPRK CAMK2N1 LGALS3BP AJUBA MLF1 LAMB1 SH2D3C GNG7 MYO1F RBM47 ENC1 TBC1D2 S100A6 JAKMIP2 RCSD1 MAP4K1 RFTN1 SULF2 MBOAT2 HCLS1 AVPI1 MICALL2 WWTR1 SPP1 NPY IL18 PON2 CD74 FHL2 IGFBP2 PALLD GPR65 IFI27 ARHGAP45 TPD52L1 TEAD4 COL8A1 MS4A1 CCND1 CCR7 WDFY4 LAPTM5 POPDC3 MLLT11 TMC4 TRIM2 TMBIM1 METRN LST1 ITGB5 PDE7A RRAS KRT19 HSPB8 PPP3CC BDNF DLC1 P3H4 VEGFC TNFRSF21 NREP GPX8 CAMSAP2 TSPAN8 MYO6 GALNT11 CD79B UACA HLA-DPB1 MGST2 SELENOW SERTAD4 TMEM98 ADAM9 CASP1 AHNAK PTK2 PIMREG EBF1 MGST1 NECTIN2 PTGFRN PTN PMEPA1 SQOR LMNA LAMB2 FUCA2 PXK ITPRIPL2 RNASEH2B SDC2 LSR RGS20 HES1 LIMCH1 TMEM131L PROSER2 HTATIP2 HLA-DQB1 HLA-DQA1 NRIP1 S100P CALD1 PTPRM ELF1 SLAIN1 SNAI2 ZNF462 SERPINE1 TSPAN13 THBS1 PINK1 CD9 SEMA3C INHBB TSPAN33 RASAL3 TUBB2A IL21R ANXA5 ST6GALNAC2 BIN2 SCG2 PLOD2 RASGRP2 ARHGAP15 TACSTD2 PTPN22 TSC22D1 AASS RHOH ARL4C CNKSR3 MGMT RUBCNL ARHGEF10 CRYAB MTCL1 HLA-DPA1 FOXQ1 IER3 MFAP4 IRAG2 TUBA1A NMU PDP1 YAP1 SH2D4A BCL2A1 SLPI FNDC3B FLT3 CDS1 STAT5A EPSTI1 ATP8B4 ARHGAP29 LAMC1 HSPA1B DSTN CLDN1 TGFBI LCP2 PLCG2 ARHGAP30 BAG3 PPM1H ADGRL2 LAIR1 PHLDA1 RNASE2 TGIF1 MARCKS LYN ID2 TSPAN4 TFPI GSN HVCN1 ID4 GULP1 RAG1 EXT1 ANXA6 RBM11 PLLP TSPAN1 EPS8 TSTD1 CXCL2 CD70 NQO1 GPR18 BST2 TJP1 RAB32 NUPR1 SLC17A9 CDC42BPB JCHAIN TLCD1 CTSZ SYTL2 POGLUT3 PLK2 COL4A1 CYTIP CPE DAB2 FERMT3 CD44 MITF BATF3 PTPN7 IGFBP7 AKR1C2 N4BP2L1 TAF4B LPXN CTHRC1 ARID3A GCSAM E2F2 SPINT2 S100A4 CRIP2 FN1 LYZ CLIC3 APBB1IP NLRC5 LAMA3 ID1 MT2A GRP ANXA1 COL1A2 COL4A2 NTN4 PRSS23 RAB11FIP5 GTF2IRD1 CTDSPL FAM114A1 S100A11 FGFBP1 KLHL6 MYO1G PLPP3 PLEKHO1 TCL1A ALDH5A1 MYOF STARD10 MYB ITGAL AFAP1 CCN1 EFEMP1 STAP2 UPP1 PLCL2 DOCK10 PPP1R26 LMO2 CTSS ELF3 GTSF1 SLC43A1 ASPH PAPSS2 MEST CRIM1 CST7 SH3PXD2B CMTM4 LGMN RND3 PARVA GALNT3 TUSC3 MANBAL DSP SGCE PRKD1 CARD8 SPR TLE1 CKAP4 SUSD3 CD55 FNBP1 DCBLD2 CD79A MNDA

Column: 41598_2025_23435_MOESM9_ESM.xlsx-GDSC_TCGA_DNA_REPi_EMC_Cis-Gene_Symbol; 41598_2025_23435_MOESM9_ESM.xlsx-GDSC_TCGA_DNA_REPi_EMC_Gem-Gene_Symbol
Genes (758): LSR LAMB1 ATP8B4 KRT7 SERPINB5 CKAP4 LRP11 GPRC5A PAPSS2 PLEKHO1 GATA6 DLC1 GDF15 WIPI1 TMC4 FAM117A KLF5 CLDN7 FKBP10 ITPR1 MOCOS ST8SIA4 GIMAP2 WIPF1 RHPN2 BAHCC1 CORO1A MTCL1 LY75 ICA1 ANXA2 ARMH1 SLC43A3 IFTAP EPSTI1 CD70 BLVRB LAPTM5 SOX9 FMNL2 DCBLD2 DENND2D SLC43A1 HSPA1B FNBP1 MLLT11 CCND1 ADORA2B PDE7A NLRC3 RNASE2 FGFBP1 DNTT FLT3 RFTN1 KRTCAP3 TFAP2B CTSV MEF2C IFIT1 DHRS3 CLECL1 LOXL1 BEND5 MARCKS BIN2 ARID3A P2RX5 DSP ITGB1 POU3F2 GRP TBC1D10C GALNT11 IKZF1 HCST PRSS23 CD79B BMP4 TUBB6 CAP2 IGFBP6 GNG7 MCOLN2 AGR2 SLA SNX7 FHL2 EAF2 DOCK10 IRF8 PLEK SRXN1 PTGR1 TIPE2 PPIC CXCL2 EDN1 SUSD3 RAB34 BATF3 B3GALNT1 GTSF1 HLA-DPA1 MEX3A APBB1IP IRAG2 FOXQ1 PRKAG2 ITGB2 CYFIP2 LAIR1 PNMA8A MYO1B PMP22 SRGN LST1 NCF2 CORO7 PPP1R26 INHBB SLC17A9 RUNX3 CYTIP RHOBTB3 RBM38 CCND2 ME1 ZNF22 RND3 ATP8B1 NLRC5 CD300A RASAL3 TJP1 MBOAT2 LGALS3 ARHGEF5 TMEM51 RGS16 APP DUSP2 ARHGDIB JUN IFI6 DHX32 TCF4 TNFAIP3 CCN1 PPARG KLHL6 LEF1 HLA-DRA PXDC1 EVI2A FSTL1 RGS1 SERPINB1 CAV2 ITGA4 TIFA TPD52L1 RIN2 ANXA3 CTHRC1 PERP HOXD13 CDH2 ARHGAP30 SEMA3A HLA-DQB1 THAP10 MAP1B CCN2 ADAMTS1 ELF1 SH3D19 PYGL ADM CD48 MNDA EMP1 CST7 CARD8 PLK2 CTNNA1 C3 TGIF1 CST3 RGS13 HVCN1 TNNT1 NIBAN2 ALDH1A3 RAB32 RASEF FAM241B NNMT CD53 HES1 CD9 TOM1L1 PHLDA1 BAG3 AIM2 CLIC3 CDS1 TCIM CD276 RHOC ITPRIPL2 CTBP2 CYTL1 C19orf33 TANC1 LCN2 C1R ARHGAP29 CTSB IL18 CCL3 COL1A2 SHROOM3 DUSP23 NUPR1 NPY SAMSN1 BAMBI KRT80 MIMS2 CAMSAP2 HEBP1 FJX1 ANXA4 SPR CTSS NCKAP1L YES1 ST6GALNAC2 GPR18 MGLL LYN FBXO32 LIMA1 ENAH PTPN6 ZNF462 FLNC RILPL2 AMIGO2 SERPINH1 AXL C16orf54 VEGFC FLI1 TGFB1I1 S100A6 LARP6 TMEM45A HLA-DPB1 RGS20 UPP1 PTPN7 CLEC2D PLPP2 CFL2 CDKN2A MET BCL11B WWC1 NR2F2 ZNF671 KRT15 IGFBP2 MGMT FAT1 LUM AKR1C2 NCKAP1 NFIB NUP210 KLF4 LTBR OAT DUSP4 MDK RBM11 COL4A2 PAWR PXDN S100A4 ATF5 P4HA2 GYPC AP1M2 DTX4 LGMN LPXN LAMC2 ALDH1A1 RABGAP1L CD44 POU2AF1 TSPAN4 ICAM2 BCL9L PCBD1 WDFY4 ANXA6 AMER2 CTTN GOLM1 PLEKHA1 ITGAL ADGRL2 TMBIM1 SERPINE1 PTPRF PLOD2 SH2D3C SERPINE2 TCL1A CELF2 PPP3CC COL3A1 GAS1 RASGRP2 ID1 MECOM HLA-DQA1 SH2D4A TNFAIP8 RAG1 METRN TRIP6 TSPAN13 CD74 CD55 UACA NTN4 TACSTD2 FN1 CRIP2 ESRP1 SELENOW EFEMP1 GRAMD2B EPCAM TUSC3 CCDC28B TBC1D2 CLDN1 TM6SF1 CD59 CDH1 ITGA6 CEBPD BCL2A1 QPCT CAPN2 HPDL HSPA2 PIK3CG RASSF2 TWF1 ADIRF PTGFRN PHLDA2 FOXC1 GCSAM PRKD1 S100A16 SATB1 ABCC3 KRT8 NRIP1 NRN1 CNKSR3 PROCR CD69 CCDC80 TEAD4 AHNAK2 GNG12 LGALS3BP IGFBP3 TNFRSF11B GSTA4 THBS1 JAKMIP2 SDC1 MLF1 HTRA1 PCDH9 SEMA3C EFNA1 MGST1 TUBB2B ACSL5 LAT2 MND1 PVRIG PAM PAG1 FZD6 SHTN1 SSBP2 LCP1 SLAIN1 SPARC GLCCI1 TMEM131L BATF MANBAL ARHGEF10 CTSL E2F2 GPR183 SFN ACAP1 CMTM4 FUCA2 SGK1 TM4SF1 S100A11 TNC TLCD1 PLPP3 FRMD6 PLLP SCG2 IFI27 MYBL1 ESRP2 ARHGAP45 CTSG DKK1 TSC22D1 TESPA1 WWTR1 GNAI1 BAIAP2L1 VAMP8 AKAP12 DAB2 MFAP4 ANXA5 DOCK2 TPST1 CKB PTN SPATS2L PTK2 STARD10 JCHAIN TRIM22 C1S GPC2 EMP2 AKNA TNFRSF17 CTDSPL PTPN22 SERINC2 TAF4B CCR7 CLDN4 FERMT2 EGR1 TLE1 CXCR4 F3 TSPAN33 YAP1 GPX7 SDC4 FNDC3B SIT1 MAP4K1 LAMA3 LY86 NT5E CAV1 HSPB8 POGLUT3 HSPA1A NMU ID4 RAI14 AEBP1 SPP1 VIM ALDH5A1 GALNT3 IER3 SERTAD4 FERMT3 KRT19 CRIM1 N4BP2L1 GNA11 CEP15 RAB25 ID2 CST6 MATN2 PSMB9 MYOF NECTIN2 HACD1 NREP LTB TIMP2 PTPRC RCSD1 CHI3L2 ASPHD1 ADA IFI16 NAV2 GAS2L3 CSK SULF2 TSPAN8 SH3PXD2B JUP GPX8 MYO6 SVIL RNASEH2B ATP9A MS4A1 TMEM98 PIMREG RAB11FIP5 GIPC1 STEAP1 SNAI2 EVI2B MITF AJUBA GAS6 CHST11 CDCP1 PRXL2A CXCL1 SCARB2 MYLK KLK1 S100A10 LIMCH1 SLPI CASP1 SQOR STAP1 SPRY2 CD38 IGF2BP2 EPHA2 PREX1 PTPRM CPE PDGFC TACC2 ASAP2 LCP2 HLA-DMA EMB AKR1C1 LYL1 TESC S100A14 TNFRSF12A PTPRK CBFA2T3 SERPINB6 UGCG COL18A1 NECTIN3 SYTL2 FAM114A1 TRIM2 SLFN11 SACK1H MICALL2 S100P TNFSF13B CDC42BPB MAP7 PLAU STEAP2 PDLIM1 IGFLR1 BLM NRROS DDR1 DAPP1 ACTN1 PLAT LMNA STAT5A PINK1 CD79A PMEPA1 MYO1F COL8A1 MGST2 WWC2 ST14 ELF3 TENM2 LAPTM4B CAMK2N1 CD86 SPN LMO2 POPDC3 SPOCK1 ASPH CRYAB SPINT2 IQGAP2 LYZ GPRC5C RBM47 IFI30 EPS8 MYO1C CNN3 GNG11 SOWAHC ST6GAL1 CD3D PHLDB2 PLCG2 RUBCNL GULP1 BACE2 NELL2 CD52 LAMC1 GSN KRT18 COL4A1 DSG2 KCNK1 INHBE MT2A CENPV SDC2 WLS AVPI1 FTH1 ANKRD1 RAB31 P3H4 EXT1 S100A13 FARP1 PDP1 ADGRA3 IL21R BLK RHOH TNFRSF21 RRAS SYK KRT81 TPBG SNX9 FBXO43 ERRFI1 CDH3 MOB3A RHOD STAP2 CALD1 ALOX5AP ATP1B1 GMFG UGT3A2 HYI GPX2 PROSER2 TUBB2A XYLT1 AHNAK GPR65 BST2 CNTRL LAMB2 VASN NPDC1 FOSL1 DEF6 PRKCB EFNA5 AFAP1 PXK PLBD1 TFPI MLPH NQO1 ANXA1 AASS FOS AHR TRAF3IP3 BLVRA GTF2IRD1 HOOK1 SGCE TSPAN1 MYO1G AIF1 HCLS1 HS3ST4 CD151 PARVA PPM1H TPM1 SLC16A4 EBF1 CYBA RAB17 MEST TGFBI DSTN CLIP4 AREG S100A2 ARL4C BLNK CXCL8 COXFA4L3 ITGA2 ITGB5 LOX MYB PALLD PLEK2 HTATIP2 PON2 PLCL2 BDNF PIK3AP1 TNF OSBPL1A ADAM9 CTSZ SIX4 VAV1 ARHGAP15 BCAR3 ENC1 FES RAB13 LRRC8C

Column: 41598_2025_23435_MOESM9_ESM.xlsx-GDSC_TCGA_DNA_REPi_EMC_Dox-Gene_Symbol
Genes (754): LAPTM4B ADGRA3 TPST1 NECTIN2 DDR1 GPX8 TM6SF1 VIM P4HA2 PLAT STEAP1 ITGB1 SLC16A4 CST7 ACAP1 LYN BLNK TSPAN4 TNFSF13B CPE ELF1 IGFBP2 PXK SFN HSPA2 PLBD1 CAMSAP2 CD79A CD9 COL4A1 MFAP4 CLIP4 TBC1D2 STEAP2 FERMT2 LTBR TOM1L1 RHOBTB3 SLFN11 CMTM4 ITPR1 CAPN2 ITGB2 MYB FN1 TMBIM1 SOX9 PDP1 TNFRSF11B MAP1B CLEC2D B3GALNT1 LRRC8C KLHL6 SERPINB5 FLT3 GNG12 STAP2 LCN2 AMER2 AIF1 KRT18 NFIB HOXD13 ANXA2 ENAH POU2AF1 COL4A2 LAT2 NLRC3 ANXA1 E2F2 TMEM98 TSPAN1 PLPP3 GIPC1 MYLK ANXA6 CKAP4 ARMH1 SGCE HS3ST4 SULF2 FHL2 ARHGEF10 SH3D19 EFEMP1 RILPL2 FNDC3B MYO1C RAI14 UACA SSBP2 ARHGAP29 ST6GALNAC2 PTPRM STAT5A CDCP1 LPXN PLPP2 CTSG POU3F2 ITGA6 CRYAB IFI30 GRP ANKRD1 GMFG RND3 PVRIG AP1M2 PLCL2 EFNA5 AREG CORO7 FSTL1 CAP2 SLA EVI2B PNMA8A KLF5 CNTRL DLC1 ARID3A S100A6 SPATS2L IL18 CD3D NMU BEND5 MECOM RASSF2 YAP1 GALNT11 PPM1H ESRP2 OSBPL1A HLA-DRA MANBAL DHX32 FNBP1 CFL2 IFI16 FOXQ1 FERMT3 HYI HSPB8 CST6 MATN2 TSC22D1 PARVA NRIP1 LUM CD86 NCKAP1L CTSL PON2 ASAP2 COXFA4L3 SPINT2 C1S SIT1 S100A4 TFAP2B KRT8 CD48 MYO1B CTSZ APP CDH2 MGMT CXCL8 DSG2 ADORA2B RNASEH2B AKR1C1 RASGRP2 SERPINB6 MDK CTDSPL BDNF LAMC2 PTPRF FMNL2 PLK2 OAT TGFB1I1 DUSP4 APBB1IP PTPN6 PLEKHA1 N4BP2L1 PPARG CAMK2N1 NIBAN2 GPRC5A MICALL2 TSPAN13 ABCC3 PROSER2 CTNNA1 CCN2 SGK1 PDLIM1 RAB31 HSPA1A CDC42BPB BLVRB P3H4 PTGR1 WIPI1 PCDH9 NPDC1 TRIP6 MITF PALLD NNMT POGLUT3 MTCL1 SH2D4A CTSV TSPAN33 PCBD1 MND1 RABGAP1L RUNX3 CXCL1 EDN1 ACTN1 S100A13 HTATIP2 CSK PAWR SDC1 HCST NRN1 RASAL3 MBOAT2 CD55 MOCOS JUN FUCA2 SPOCK1 CDH3 HSPA1B HVCN1 CLECL1 DHRS3 CD151 ALDH1A3 HEBP1 HCLS1 BAIAP2L1 TNNT1 TNF TNFAIP3 HLA-DQA1 ALDH1A1 S100A11 SPR SOWAHC FZD6 NLRC5 CTTN TNFRSF17 BAG3 TPM1 S100A10 ENC1 LEF1 PIK3AP1 NAV2 TMEM51 MAP7 COL18A1 KRT7 CXCR4 CORO1A LGALS3 ICAM2 CARD8 GSTA4 FES FAT1 FRMD6 TPD52L1 GNAI1 AASS GPX2 PLLP UPP1 ARHGAP15 FTH1 DENND2D PDGFC SQOR EPCAM PRKD1 ANXA4 MET STAP1 RASEF EAF2 CCDC80 AKNA CD44 SVIL RIN2 ARHGEF5 MYBL1 PTN GAS6 LY75 DSTN IFI6 GOLM1 VASN PLAU ATF5 S100A14 PYGL SH3PXD2B PIK3CG MT2A ADAMTS1 FARP1 ME1 CDS1 SEMA3A DAPP1 CLDN7 LIMA1 LYZ SNX7 POPDC3 NRROS TANC1 MYOF TPBG CCDC28B SRXN1 DUSP2 VEGFC ALOX5AP IKZF1 MLLT11 GLCCI1 RHOH HLA-DQB1 CD79B ATP8B4 PTPN7 ACSL5 CAV2 WIPF1 CBFA2T3 EGR1 SLC43A1 SHTN1 SNAI2 PPP1R26 CCND2 HACD1 TCF4 RUBCNL GTF2IRD1 GAS2L3 WLS MYO1G RGS16 EXT1 TUBB6 KRTCAP3 CHST11 C1R CAV1 SACK1H FLI1 PRKCB PXDN ST6GAL1 CD276 TLCD1 KRT15 LAMB2 CTSB DEF6 HOOK1 PMP22 TIMP2 FAM117A PXDC1 EVI2A MARCKS MYO1F MAP4K1 IRF8 TEAD4 GYPC KCNK1 ADM CST3 TRAF3IP3 NR2F2 ITGA2 LAIR1 MEX3A KLK1 XYLT1 RHOD BCAR3 PPIC LOXL1 LGALS3BP TNFRSF12A RBM11 LAPTM5 CLIC3 KLF4 GATA6 RAB11FIP5 LSR MS4A1 TFPI FAM114A1 PDE7A HTRA1 DAB2 SERINC2 BACE2 LMO2 IER3 FOSL1 LAMB1 CLDN1 EMP1 HES1 FLNC UGT3A2 MCOLN2 RAB25 WWTR1 GPX7 TUBB2B JAKMIP2 THBS1 SHROOM3 C19orf33 RBM38 GPRC5C BLM GPC2 CRIM1 ARHGAP45 MGLL S100A16 ASPHD1 TSPAN8 JCHAIN RAG1 TCL1A FJX1 CDH1 ARHGAP30 RGS1 MGST2 STARD10 ID4 CASP1 FKBP10 RAB13 GTSF1 PREX1 LCP1 NCF2 F3 TMEM45A GRAMD2B CXCL2 CCN1 GIMAP2 ITGAL CD38 PLCG2 SDC2 CDKN2A TMC4 LAMA3 NUP210 EFNA1 ITGB5 NECTIN3 LOX ATP8B1 BATF3 IRAG2 SAMSN1 SLPI BCL11B SUSD3 GAS1 PINK1 JUP TUSC3 SLAIN1 SYTL2 TM4SF1 QPCT FOXC1 TACSTD2 AIM2 CTSS HLA-DPB1 RHPN2 CD59 RHOC ITGA4 ST14 LTB AKR1C2 TCIM RAB17 SCARB2 TNFRSF21 ALDH5A1 GSN PSMB9 SPN ERRFI1 IGFLR1 SLC17A9 ATP1B1 LARP6 SPRY2 MGST1 PMEPA1 BLK FBXO32 AHR BCL9L SIX4 WDFY4 EBF1 AVPI1 CD53 BCL2A1 COL8A1 TIPE2 GDF15 CYBA SERPINE1 MIMS2 PTPRK AEBP1 MLPH ID1 PROCR PTPRC AXL CCL3 AMIGO2 EPHA2 TBC1D10C ARL4C LAMC1 GULP1 ADA DOCK2 CD69 CD70 SERPINE2 GNA11 MOB3A EPS8 CYFIP2 CHI3L2 PHLDB2 RAB32 DCBLD2 MEST TGFBI CNKSR3 ANXA3 DUSP23 PTK2 NT5E VAV1 LYL1 S100A2 PHLDA2 ASPH DKK1 PRSS23 TGIF1 ZNF671 ESRP1 KRT80 TUBB2A DSP ST8SIA4 CCND1 EPSTI1 DOCK10 RRAS IQGAP2 ZNF462 COL3A1 CEP15 IFI27 PLOD2 PLEKHO1 SLC43A3 SNX9 HLA-DPA1 NUPR1 AKAP12 ANXA5 ZNF22 PLEK2 GPR18 LMNA CYTIP FGFBP1 ICA1 PAPSS2 TLE1 COL1A2 ITPRIPL2 PTPN22 BST2 INHBB MNDA PPP3CC NREP BATF TESC ELF3 NELL2 PIMREG C16orf54 LCP2 LRP11 ID2 TRIM2 CALD1 FOS RFTN1 GALNT3 DTX4 UGCG SERPINB1 BLVRA AJUBA TACC2 MLF1 MEF2C SPP1 RGS13 WWC2 IFTAP SRGN TMEM131L CYTL1 CENPV SDC4 GPR183 KRT81 TRIM22 CNN3 PTGFRN LIMCH1 TNC IGFBP3 RNASE2 RCSD1 PERP SH2D3C AGR2 EMP2 TAF4B PHLDA1 IFIT1 MYO6 SELENOW SERTAD4 CD300A CLDN4 KRT19 TWF1 BMP4 FAM241B ARHGDIB PAM CELF2 AHNAK2 CD52 SATB1 EMB GCSAM NQO1 TENM2 PRXL2A BAMBI ATP9A TESPA1 CRIP2 AFAP1 TNFAIP8 HPDL TIFA LGMN CCR7 DNTT VAMP8 PLEK TJP1 PRKAG2 ADGRL2 CTHRC1 RGS20 P2RX5 GPR65 NCKAP1 IL21R C3 SEMA3C RAB34 NTN4 THAP10 ADIRF SYK SPARC PAG1 INHBE S100P GNG7 RBM47 METRN HLA-DMA CTBP2 SERPINH1 YES1 LY86 BAHCC1 CD74 ADAM9 WWC1 FBXO43 IGFBP6 SCG2 BIN2 IGF2BP2 NPY AHNAK

Column: 41598_2025_23435_MOESM9_ESM.xlsx-GDSC_TCGA_DNA_REPi_EMC_5-FU-Gene_Symbol
Genes (748): XYLT1 EMP2 SCG2 SSBP2 CDH3 SOX9 CD276 PPIC GNG12 ITGB1 LMO2 CPE TNC GPX7 AIM2 LAMB2 CELF2 C19orf33 IGFBP6 VAV1 LPXN TUBB6 CCN2 GPRC5A RABGAP1L MS4A1 APBB1IP IFI6 ARHGAP45 LCP1 NELL2 S100A11 EPS8 SERPINE1 SHTN1 C3 MYO6 PHLDA2 MAP4K1 FNBP1 HACD1 POU3F2 CD3D P3H4 PRSS23 MOCOS RBM38 TSC22D1 TSPAN4 S100A16 TBC1D2 PTN IFI16 FSTL1 IQGAP2 EFNA1 STAP1 ALOX5AP FES MECOM PVRIG PCBD1 IFI27 TAF4B ID1 TPM1 IFIT1 TMEM131L CCR7 ERRFI1 CLDN1 CLDN7 ATP8B4 WIPF1 MLF1 GULP1 SH2D4A KRT18 SFN PLOD2 TACC2 MAP1B ST14 LEF1 CXCL2 CTTN ARHGDIB GDF15 F3 LAMC1 CTSS TRAF3IP3 IGFLR1 RRAS CLEC2D SNAI2 PTPN6 ID4 IRF8 CD300A CYBA SATB1 NMU DAB2 TACSTD2 CD79A ADORA2B NUP210 ANXA3 ALDH1A1 KRT8 NECTIN2 DSP NRROS CTHRC1 SPN SGK1 CAPN2 ADA CLECL1 SUSD3 FAT1 COL3A1 PSMB9 NLRC5 PDLIM1 ARHGAP15 LYN CDCP1 INHBB FOS THBS1 CD53 RAB13 RUNX3 MATN2 FMNL2 ASPH SYTL2 GATA6 HPDL KRT7 LGMN MNDA ABCC3 IGFBP3 MTCL1 COXFA4L3 HCST PLK2 PLLP POGLUT3 BLM CD70 RGS16 TCF4 SPINT2 HSPB8 GIPC1 SDC4 KLF4 ALDH1A3 LIMA1 TESPA1 BAHCC1 PROSER2 CHST11 ITGAL TGFB1I1 AXL PXK KLHL6 SLC43A3 JAKMIP2 ZNF22 PTPN7 HYI N4BP2L1 SLC17A9 FGFBP1 MND1 KRT19 LY75 RBM47 HTRA1 AHNAK SYK NCKAP1L GNA11 FLI1 CNTRL AKAP12 DENND2D HLA-DQA1 ANXA1 RASAL3 GPR65 E2F2 FKBP10 FHL2 PON2 AIF1 GMFG DSTN TNFAIP8 TUBB2B PAPSS2 TIFA RHOC BCL9L FOXQ1 AGR2 HSPA1A AJUBA VEGFC SVIL PRKCB GIMAP2 CRIP2 ICA1 BACE2 PDP1 JUP RAB34 EFNA5 IRAG2 LSR ITPR1 PLAU HES1 GPR183 TCL1A CD59 LCP2 DAPP1 FERMT3 PDGFC CDH2 FTH1 ENAH CENPV NT5E ARHGAP30 LOXL1 BCAR3 YES1 CTNNA1 NTN4 KLK1 MEST CDC42BPB NCKAP1 FAM117A LUM SH3D19 HLA-DQB1 CD55 OAT PYGL FARP1 SH2D3C RNASE2 ESRP2 GPX8 COL4A2 LAIR1 FLNC POU2AF1 METRN BLVRB APP CMTM4 AASS DHX32 CXCL1 HLA-DPA1 DUSP4 BAIAP2L1 ITGB5 IKZF1 PRXL2A NQO1 RHOBTB3 S100A6 AHR TANC1 FUCA2 TESC KRT15 EXT1 DOCK10 CST6 EAF2 RAB32 LTBR SH3PXD2B GYPC CRYAB CNN3 MYO1G ANXA2 CD9 SQOR BLK PLEK2 FZD6 IL18 ICAM2 ATP8B1 MCOLN2 RAB31 CTSB PLPP2 CHI3L2 NNMT SNX7 GSTA4 COL4A1 TNFAIP3 PLEKHA1 DNTT SEMA3C SULF2 MARCKS C16orf54 MYO1C MYOF NPDC1 HS3ST4 RUBCNL HLA-DMA BAG3 SOWAHC MFAP4 AMER2 PPM1H COL8A1 UGCG SLA VASN DDR1 RIN2 UACA MGLL IGF2BP2 CKAP4 AP1M2 RASSF2 WIPI1 SERPINB5 WDFY4 TNF S100A14 LST1 RILPL2 LAPTM5 PDE7A BATF S100A13 SEMA3A FNDC3B S100P AEBP1 BST2 RCSD1 CYFIP2 ARID3A FERMT2 RAB17 NAV2 CCDC80 SDC1 ANXA6 CYTL1 SIT1 PLCG2 PTGR1 RAB11FIP5 STAP2 PHLDA1 RHPN2 CORO7 ANXA4 ALDH5A1 TRIM2 ADAMTS1 FBXO43 TMC4 HLA-DRA CAV1 LTB TPST1 P2RX5 ME1 STAT5A PHLDB2 PAWR CLDN4 CDKN2A MYB RNASEH2B HLA-DPB1 TOM1L1 STARD10 PINK1 PPARG SDC2 PTPRM TUSC3 AKR1C2 SHROOM3 LMNA HOXD13 ASPHD1 ADGRA3 GPR18 PARVA EBF1 PROCR NCF2 HSPA1B JUN WWC2 SLPI FLT3 CAMSAP2 SERPINB6 PRKAG2 MGST2 MYBL1 CST7 TPBG TLCD1 CDH1 EMB PIK3CG ARHGEF10 DSG2 KLF5 CCDC28B CD38 DUSP23 RASGRP2 COL1A2 SPR NRIP1 PIK3AP1 MGST1 TSPAN8 FBXO32 BIN2 TMEM45A CXCR4 CFL2 TSPAN1 CD44 EPCAM OSBPL1A TSPAN33 PTPRC TEAD4 TSPAN13 MDK TGIF1 YAP1 SNX9 ITPRIPL2 ITGB2 SERPINE2 TUBB2A IER3 TGFBI TMEM98 KRT81 MOB3A THAP10 CORO1A ARMH1 LAT2 PLBD1 ITGA2 BLNK PCDH9 GAS1 MBOAT2 DCBLD2 ATP9A TNFRSF12A SRXN1 CSK SGCE SLC43A1 LGALS3 TMEM51 FAM114A1 IFTAP ADM EPHA2 WWC1 RGS1 GRP CD86 TENM2 ATF5 DLC1 CDS1 AFAP1 EVI2A CCN1 ARL4C ADGRL2 GRAMD2B LARP6 C1S BATF3 AVPI1 PLCL2 GCSAM SERPINB1 GAS2L3 ATP1B1 CAP2 DKK1 GNAI1 SLFN11 ASAP2 FOSL1 DEF6 TPD52L1 CALD1 GSN PTK2 MEF2C PRKD1 POPDC3 PERP PTPRK NECTIN3 HEBP1 PLEK SLAIN1 RAI14 KRT80 CD69 EGR1 CD79B ITGA6 SAMSN1 PPP3CC SPP1 PLEKHO1 UGT3A2 CD48 CCND2 ACAP1 TFAP2B TM4SF1 CBFA2T3 FOXC1 CTBP2 PTGFRN AKR1C1 PPP1R26 CD151 FJX1 PIMREG NPY SERPINH1 KRTCAP3 BDNF VAMP8 SCARB2 CCL3 GAS6 P4HA2 GLCCI1 EFEMP1 IL21R ADAM9 PMEPA1 NFIB GPX2 S100A2 PTPN22 NRN1 DHRS3 TIPE2 ESRP1 TBC1D10C BMP4 JCHAIN MET CAV2 CXCL8 LAMA3 RHOD CCND1 LOX ANXA5 RASEF INHBE SPARC AREG ACTN1 PXDC1 ADIRF SIX4 ZNF671 EMP1 RGS20 NREP RHOH CASP1 CARD8 B3GALNT1 EDN1 C1R WWTR1 ELF1 FAM241B QPCT EPSTI1 PNMA8A PMP22 GNG11 PLAT STEAP1 CEP15 RGS13 PAG1 LRP11 STEAP2 MYO1F ID2 TNFRSF11B CTSL MICALL2 ACSL5 LRRC8C LY86 HCLS1 MAP7 SPOCK1 CD74 BCL2A1 MYO1B LGALS3BP WLS MGMT SRGN LCN2 BLVRA TLE1 MLPH FN1 BCL11B TNNT1 SERINC2 SLC16A4 ENC1 CLIP4 BEND5 HOOK1 SPATS2L ARHGEF5 GNG7 RBM11 PAM GALNT3 TNFRSF17 PLPP3 HVCN1 SERTAD4 MITF NUPR1 NLRC3 CTSZ BAMBI MEX3A TNFRSF21 MYLK ST8SIA4 RFTN1 ST6GAL1 ITGA4 AKNA LAMB1 GTSF1 MLLT11 LAPTM4B PREX1 NIBAN2 UPP1 LIMCH1 TWF1 IGFBP2 TCIM DTX4 ANKRD1 TNFSF13B DUSP2 EVI2B VIM ELF3 CTDSPL GPC2 CKB TIMP2 PXDN AHNAK2 HSPA2 DOCK2 TRIP6 FRMD6 RND3 GOLM1 COL18A1 TMBIM1 KCNK1 TRIM22 RAB25 ST6GALNAC2 AMIGO2 GALNT11 IFI30 CTSV TM6SF1 PALLD GTF2IRD1 ARHGAP29 RAG1 LAMC2 NR2F2 SACK1H CYTIP CTSG ZNF462 S100A4 LYL1 CD52 HTATIP2 CRIM1 TJP1 PTPRF LYZ CNKSR3 GPRC5C TFPI

Column: 41598_2025_23435_MOESM9_ESM.xlsx-GDSC_TCGA_DNA_REPi_EMC_Tem-Gene_Symbol
Genes (727): SLC43A1 CEP15 HVCN1 JUP ADAMTS1 GLCCI1 IFI30 ST6GALNAC2 CHST11 TMEM131L FERMT2 TFPI CMTM4 NPDC1 BLNK WWTR1 KRT81 PRKCB FMNL2 E2F2 CDCP1 TNF EMB LCP2 CTTN SFN VIM NTN4 GPR18 VAMP8 CXCL8 SOX9 UGT3A2 SH3D19 BAHCC1 RAB25 CAP2 ARL4C FLNC RCSD1 HTATIP2 SNX7 STAT5A CELF2 CYBA GCSAM TRAF3IP3 RASAL3 PARVA PTGR1 CORO1A GAS6 CRYAB SERPINE2 SLC17A9 EAF2 CHI3L2 EPS8 GPRC5C MARCKS GSN RILPL2 CD44 SRXN1 AP1M2 IL18 BAIAP2L1 FOS DLC1 HLA-DQA1 SSBP2 STAP1 SLAIN1 FTH1 EPHA2 GPR183 SLC16A4 LEF1 COL1A2 PLAT LAMC1 TACSTD2 ANXA5 XYLT1 S100A11 AASS ANXA6 TOM1L1 AVPI1 MANBAL CKB LIMCH1 TLCD1 CLIC3 PRKD1 COXFA4L3 PTN IRF8 MDK MEX3A CLDN4 MTCL1 ANXA2 FOXQ1 CD38 YES1 TM6SF1 ENAH ADORA2B NRIP1 PLCG2 ALDH5A1 IGFBP2 FBXO32 GTF2IRD1 BDNF DTX4 STEAP1 PTPN7 SNAI2 ADIRF GALNT3 SLPI LAIR1 CRIM1 CST6 ST6GAL1 SELENOW FAT1 AMIGO2 ARHGEF5 UPP1 PLLP CDH2 DUSP2 HSPA2 DAB2 PROSER2 PCDH9 MIMS2 APP CDS1 CD276 CYFIP2 CCDC80 POGLUT3 BIN2 RAG1 PMEPA1 HLA-DMA KLF4 HYI EVI2B RBM47 GMFG EFEMP1 SACK1H S100A10 MGST2 TNFRSF21 EPCAM ARHGDIB AXL RUNX3 THAP10 DOCK2 ITPRIPL2 HEBP1 TNNT1 EDN1 CASP1 DUSP23 UACA SATB1 S100A2 EGR1 ICA1 EMP2 MYO6 GPR65 TMEM45A ACSL5 TRIM2 SPRY2 ATF5 PAWR RBM38 ESRP2 TACC2 SLA DENND2D LIMA1 SYTL2 GRAMD2B TSPAN1 LYZ NRN1 LGALS3 EFNA1 CTBP2 BCL11B STEAP2 KRT15 TNFRSF11B ID1 KLF5 NIBAN2 PVRIG LTBR RHOH TGIF1 GRP UGCG PDE7A RND3 RASSF2 ADGRL2 RGS20 PXK MLF1 RFTN1 SPATS2L PTPRF CTSB NFIB ITGA2 DOCK10 NECTIN3 FSTL1 PLAU SDC2 ME1 NCKAP1 ATP9A C19orf33 CD86 CD3D KRT7 TRIP6 IL21R AKR1C1 SCARB2 MYB ASPHD1 LRRC8C DAPP1 HLA-DPA1 CBFA2T3 KRT8 RAB17 IFI6 ELF3 PDLIM1 SQOR MAP4K1 COL8A1 LARP6 ALDH1A3 SERPINE1 MYO1F RRAS CORO7 S100A4 BST2 MATN2 COL3A1 NPY TIMP2 ASPH PHLDA2 ARID3A LTB ITGB5 MYO1G POU2AF1 MFAP4 LAT2 PLK2 FKBP10 MEST HOXD13 WIPI1 MOB3A AKNA FLI1 KRTCAP3 TANC1 CYTIP PAG1 BCL9L LMNA LCP1 THBS1 LUM FAM241B IRAG2 ACTN1 SPINT2 ALDH1A1 MOCOS TNFAIP3 C1R FLT3 TWF1 POPDC3 PLBD1 CTSL TESC IFIT1 LAMA3 ITGB1 CCN1 CD69 ZNF462 GSTA4 TPM1 CST7 PREX1 TUBB6 CAMSAP2 TESPA1 COL4A1 DEF6 PALLD PNMA8A CCR7 NCKAP1L SLFN11 PRXL2A B3GALNT1 C3 ANXA3 BMP4 DSG2 ADGRA3 SDC1 ICAM2 MET EBF1 ARHGAP30 CD74 AHR HTRA1 DHRS3 CYTL1 FBXO43 GPRC5A COL18A1 PLOD2 PLEK2 ITGA6 PTPRK ZNF22 PPM1H DHX32 EPSTI1 KCNK1 AIM2 ITGAL KLHL6 CTHRC1 ST8SIA4 AKAP12 EVI2A AJUBA CLDN7 CPE PROCR CD79B TBC1D2 GOLM1 TJP1 POU3F2 PTPRC SH2D4A INHBE AIF1 RAB31 PHLDB2 PPIC GNAI1 PLCL2 SIT1 CDC42BPB ENC1 FJX1 SPOCK1 S100P TMEM98 CLDN1 ATP1B1 CD151 AGR2 P2RX5 PAPSS2 LRP11 BLK CXCL1 PLEKHA1 FGFBP1 CCND2 MICALL2 EFNA5 SPR GAS2L3 BATF MGMT CCL3 CDH1 IGFBP3 AHNAK2 CD300A CLECL1 BACE2 MLPH P4HA2 HLA-DPB1 NR2F2 TGFB1I1 BCAR3 MGST1 LAPTM5 BAG3 WWC1 RHOBTB3 RGS13 MT2A TNC TMBIM1 SHROOM3 CXCR4 LAPTM4B FNDC3B PXDN MYO1B TSPAN4 ARHGAP15 TENM2 PTPN6 CTNNA1 PRKAG2 FNBP1 PPP1R26 CAV1 PPP3CC FARP1 SPN ZNF671 NECTIN2 IGFBP6 LOXL1 ELF1 STAP2 PPARG SPARC EXT1 GPX2 TSC22D1 SRGN CCND1 NCF2 DNTT CLIP4 ANKRD1 HSPB8 JAKMIP2 PHLDA1 VAV1 RGS1 SERPINB1 TUBB2A GDF15 CCN2 ABCC3 MYBL1 SNX9 BLVRB CTSS LSR RHPN2 NUPR1 DSP CNKSR3 NMU VEGFC TCIM SERPINB5 AREG LY86 NUP210 PAM TIPE2 HS3ST4 PTK2 CTDSPL LGMN TCL1A OAT ADM NAV2 CD55 CALD1 TMEM51 COL4A2 PRSS23 PSMB9 WWC2 IGF2BP2 RUBCNL CRIP2 HLA-DQB1 SERTAD4 HES1 NNMT BAMBI SERPINH1 QPCT ST14 TSPAN13 SCG2 HSPA1B JUN GIMAP2 DUSP4 EMP1 C1S GIPC1 LCN2 LOX LAMC2 N4BP2L1 BCL2A1 MS4A1 TCF4 PON2 SULF2 TMC4 RABGAP1L SUSD3 SHTN1 GNG7 SH3PXD2B AMER2 BEND5 RBM11 P3H4 TPBG LAMB2 FOXC1 TAF4B MAP1B RASEF RNASE2 PXDC1 MYO1C TM4SF1 NQO1 INHBB TSPAN8 CNN3 LPXN ARHGAP29 S100A6 ATP8B1 RGS16 CSK FHL2 ANXA4 NT5E RHOC ESRP1 FAM114A1 DDR1 S100A14 CFL2 PDGFC ADA MYOF AEBP1 TPD52L1 PTPN22 MYLK DKK1 ATP8B4 LMO2 IFI16 NRROS APBB1IP SVIL TFAP2B TNFRSF12A HLA-DRA HCLS1 RAI14 RIN2 RHOD GALNT11 CAMK2N1 KRT19 STARD10 BATF3 FRMD6 MCOLN2 KRT18 C16orf54 SYK BLVRA YAP1 CAPN2 SEMA3C IQGAP2 PIK3AP1 TUSC3 AHNAK TLE1 IFTAP PINK1 TRIM22 SDC4 CTSG CD79A NLRC5 NELL2 FUCA2 PTPRM SERINC2 HSPA1A MECOM ERRFI1 RAB34 IKZF1 LGALS3BP SEMA3A CD48 CTSV PERP TNFRSF17 TNFAIP8 PLPP2 ITPR1 GPC2 MAP7 ARHGEF10 MEF2C DCBLD2 DSTN RAB11FIP5 CNTRL JCHAIN GATA6 TGFBI ITGB2 IER3 CCDC28B PDP1 ACAP1 FERMT3 SLC43A3 MGLL VASN WLS CD53 PTGFRN SOWAHC SIX4 ASAP2 WIPF1 PLEK SAMSN1 CD70 CD59 GTSF1 TBC1D10C TEAD4 TSPAN33 FAM117A KRT80 ITGA4 SH2D3C PLPP3 CARD8 LAMB1 FES NREP S100A13 SGCE F3 MLLT11 MBOAT2 CDKN2A PYGL MITF OSBPL1A SPP1 SERPINB6 FN1 TNFSF13B GPX8 GNA11 PLEKHO1 ANXA1 CD52 RASGRP2 ADAM9 IGFLR1 MND1 SGK1 CTSZ ARHGAP45 RNASEH2B FZD6 PIK3CG AKR1C2 AFAP1 LYN KLK1 IFI27 BLM PIMREG CDH3 ALOX5AP MNDA HOOK1 ID2 CKAP4 LY75 TPST1
